Paper: PMC9296070 (part 13 of 21)
Source: Rummagene, which extracts columns of genes from supplementary tables. Genes are given as human symbols even where the study used another organism, and not in the table's order.

Column: cd-21-0291_supplementary_table_1_suppst1.xlsx-BrMET024-1-HGNC_ID
Caption: Click here for additional data file
Genes (801): PRRT3, LAS1L, CD247, L3MBTL2, TPRA1, DPYSL4, PTOV1, FBXO46, CA8, DCTN3, CD1D, MROH9, NTRK3, MORN5, MICALL2, SGSH, ZP2, PLEC, MROH1, TRAIP, ZZEF1, TMEM242, RIT1, SLC13A2, PRDM1, ZSCAN16, BCL11A, CD46, CFAP69, CFAP46, CD1E, IFT80, SHOX, COX8A, VIPR2, SEC62, SENP7, TIMM23, DCAF1, LRRC23, CRYZL1, MAP4K4, PHF19, LMOD3, UNC79, HERPUD2, ECT2L, HACE1, WWP2, RAG2, SPP2, NRBP2, SZT2, LGR6, IQSEC1, GARIN3, WDR91, ATRN, HIPK2, PHYHD1, WDFY4, ZNF124, WDR36, MRE11, EFTUD2, NBEAL2, SLC27A5, PMCH, HOXB5, PITRM1, CNPY4, SPOUT1, C20orf96, TOMM6, KDM6A, TMEM263, MYCBPAP, PDE2A, RBMXL2, RBFOX1, ANKMY1, OR10Z1, ALDH1L1, SLC38A12, MED31, NME4, CASKIN2, GJB5, APPBP2, CAMK1D, FSD1, CDH23, PPP2R2B, ABCA10, PLXNB1, SGSM2, ZFR, FUS, FRMD4A, FREM3, PCNT, TMPRSS7, SSNA1, UNC5A, GRK6, ACOT1, ENDOV, SLC2A3, ERAL1, PCDHGA2, OR2M2, PRSS12, MARCHF4, COL6A5, APBB1, HAGH, STK11, CLEC6A, CCDC18, MRFAP1, SEMA4B, LDB3, ZMYM4, BRD2, ITGAV, EBF2, GANAB, LINGO2, THSD7A, ZMYND8, ADGRF3, TJP3, KLHDC3, AHCTF1, CD93, ATAD3A, PDE4DIP, CTPS1, HIC2, EIF2AK4, LRRC30, NME2, SLC45A3, FAM50B, PTX3, AHNAK, MBD1, PLXNA1, CLEC2L, DST, CDHR2, CNGB3, DGAT1, DAP3, RNF213, FXR1, KCNC3, GOLGA6D, TRA2B, SPATA31D1, MAP4K3, PLOD1, GOLGA6C, ZC2HC1B, MUC4, CFAP100, ZNF791, SNX32, MICALL1, ZNF845, TGM5, NOP58, NIT2, CFAP58, SI, NGDN, MAX, GAN, COL17A1, TARS3, SLC24A1, TIMD4, ZNF793, SLC2A9, PNP, ADRB1, WDR72, ZNF280A, GATA3, CCNYL1, OAS2, KLF8, PNO1, C16orf90, DNAJB12, TLL1, GPR183, NKX2-4, PIGR, SSX2IP, AGBL2, KLHL7, MSMP, CDC7, C14orf39, HS3ST1, COL12A1, RABGGTA, PAXIP1, SETD2, MAGI1, GGPS1, ADGRF1, UGGT1, ZNF862, CLTCL1, CHD6, FCRL3, NDUFAF3, SDK1, RANBP10, DDI1, NID2, TDRD5, TINAGL1, MST1R, GRIA4, CHRNB2, PHKB, HECW2, SORT1, HEATR5B, CACNA1G, ZNF236, CLTC, CHD2, TRIM47, KIF21B, FOXR1, UMODL1, PTP4A3, RMDN3, GAL3ST2, BRI3, EGFR, UNK, ZKSCAN1, CDH10, PTPRT, TAF3, SCFD2, DGKA, OR4C11, IYD, GPR162, IQSEC3, SLC10A5, AMMECR1L, TMEM184B, IL2RG, ALPI, RNF10, DCAKD, NUP93, SOX30, KRTCAP2, TOMM20, COXFA4L2, ARHGAP42, HRH3, MYO1E, PPAT, CDC42BPB, ATP6V1C1, TEF, SLC60A2, MTA1, NRP1, DRC5, CHADL, UQCR10, NCAPD2, SMTN, ARFGEF1, RIPK2, PNKP, SYNE2, TBX3, ZNF101, SULT1A3, MS4A6E, WDR54, HIVEP2, MAPK6, TSPAN6, NAAA, HEATR1, PCNX3, KANK4, ZNF438, LY9, FBN1, ARSG, BCL2L14, ORMDL1, CCNY, PPP4C, HSPD1, TEKT4, CTSF, ZBTB46, KIAA0586, DLG3, PPL, ANKIB1, TAAR2, APOB, EXOC4, SERPINA9, GRIK4, PDZD8, HOXB1, SNCAIP, MCRIP2, CDK5RAP3, SOX14, FHIP1B, SH3PXD2B, ABCB8, GPR161, THOC2, ITIH1, SLC8A3, HMCN2, KLK1, PLCE1, MBTD1, MBP, SERTAD4, OTOP2, SSX3, ZGRF1, IKZF3, IQCJ-SCHIP1, HNRNPLL, HMCN1, PTGIR, IL17RC, CDC73, NPC1L1, KIAA2012, MAFA, MAPK8IP1, DACT2, DYNC1H1, FKBP14, RCOR1, CD300LF, ACSL1, AMT, TIGD7, NTHL1, KMT2B, USP37, ELAPOR1, OR5A1, UCP1, SCFD1, MMP24, KBTBD13, ABCB11, PHACTR2, CATSPERE, PCK2, VSTM4, PPP1R10, RBSN, CABP7, AKAP5, BLTP1, NHLH1, FCGBP, FHAD1, BBS4, ADGRV1, SERPINA3, ARAP3, RNF31, ZNF800, SPAG9, USH2A, GORASP1, XRCC3, CBLN3, RRP1, HSD17B3, SCN4A, ADAMTS17, MAPKAPK2, HOXB13, METTL27, GPR6, ZNF175, BAZ2B, LSS, VPS35L, NCAN, SAG, CYP3A4, WFIKKN1, CHEK2, BTN3A2, SIRT1, GHRHR, PSENEN, MYLK, KDM4C, DRC11, SERINC3, SULT1A4, CDYL2, TSSK3, STX1A, PGR, MLXIP, CHD5, KMT2C, HIP1R, PLCB4, LARP1B, GRB2, CCDC78, DHRS2, NSUN2, ZNF91, CPXM2, TAP1, DAGLA, DMRT2, KIF21A, SLC39A11, BPIFB6, TRPM2, LY86, LRP1B, MUC20, C12orf43, ITIH5, COL14A1, TMBIM6, GMPS, SYNM, SKP2, HOXD1, CCNB3, GEMIN5, TIGD5, MED12L, FKBP4, MEI4, LIG3, TRAPPC14, WIPF1, ARHGEF26, RNF14, FBRS, SLC6A15, INKA1, TVP23C-CDRT4, SNX6, CLN8, PEAK1, PFKFB3, SLC35A5, COL27A1, TCEAL6, WASHC2A, URB1, CDKAL1, LRRTM1, ILF2, SNX18, TMEM232, MALT1, ITGAM, FANCD2, TMCC2, TATDN1, ADAMTS7, TECRL, SPTBN4, MAGI2, MZF1, TRAPPC8, CCIN, GSE1, TSHZ2, BLTP3A, FBXO24, DIDO1, ANKS1B, NEXN, AUP1, ANKHD1, DLG5, DPP8, KCNAB1, FBXW11, RRP8, SGK3, CHST2, ATP23, CRB2, CFAP70, LORICRIN, NLRP9, ARID1B, ERCC6, EPS15, TLCD3A, ZSCAN21, KIAA1328, BRINP3, TTC14, SKIC2, SKIL, SP5, SYNE1, SYT9, IL31RA, TBC1D16, TNR, FANCM, LRIG1, THYN1, RNFT1, CA12, SCAMP4, LBP, C1QL1, NIPSNAP2, DOC2A, IPO13, TOP3B, IGFN1, PI4KB, SUSD2, FRMPD2, SNX20, NEDD4L, USP24, NSF, LPGAT1, KLF15, EGLN1, FABP7, CDC20B, EPPK1, FLG, CPNE9, EHD1, MAP2K3, ZNF883, TCHH, PRR36, SRPK1, MED16, PCBP3, SGCZ, ZNF69, RASGRP3, SMC1A, OR8J3, WNK1, ZNF676, TAS2R38, RTN4R, BCAR3, DOCK3, NSUN3, POTEF, WNK4, KCNQ2, SLC24A2, NRXN3, SOX8, DHX29, ABCG2, MUC17, TSHZ3, MYBPC1, SLITRK5, GOLGB1, PTGIS, ARPC4-TTLL3, TENM2, ADGB, SAMD4A, E2F3, PGBD5, PRSS53, SLC36A2, FSIP2, PCIF1, IL2RA, SQLE, LRCH3, AQP1, CDK10, ZFP3, P3H2, MYO1D, SLC25A26, PLEKHA7, HMGXB4, SAC3D1, LTN1, CFL2, RIC1, EFCAB8, NPEPPS, MIA3, ANO3, PRKDC, DBF4B, PHLDB2, CCM2L, PSMB4, TRIO, TTN, SLC27A6, TRDN, HRNR, RIF1, ADGRB1, CHMP1A, ZNF469, HEXIM1, RPL13, NFAT5, OSMR, TRUB2, XPO6, MAD1L1, UQCRC1, THEMIS, CTNNBL1, MXRA7, KLHL11, CCAR1, NADK, PBX2, GREB1, LIMA1, BOLA1, KLHL12, PDE6A, IL20RA, PKD1, NUP214, ST6GALNAC4, CDH13, WDR3, ABL1, ACSM3, COL4A3, LDLRAD4, SAP30, SLCO1B3, PUDP, ATXN7L3, CCDC50, UBE4B, TMEM156, ZNF594, WIPI1, ITGB1, OR52E8, ZBTB1, MMS19, DCST2, OR4N5, SLC45A4, CHD7, H3C2, STRADB, PLA2G4F, DPYS, OLFML2B, ECT2, GDF5, SPRYD3, BCAR1, SOX1, OR4S2, ATP5IF1, CC2D1B, ENPEP, KCNE4, PROX1, EPB42, DND1, KIAA0408, FAM9A, SENP6, EDEM3, TGFBI, CIZ1, ZNF678, PRKCB, KIR2DL3, ASF1A, SSR2, MRI1, SCN1A, DNAH11, STAM, ZNG1A, SAP130, ZNF695, MVP, TRO, ZNG1C, IPO9, HERC3, TRDMT1, OTOG, TENM3, PFKL, RRBP1, KIR2DL1, ARFIP1, ATP6V1G3, SLIT3, ASB15, CAMK2G, ZNF547, GIT2, PRH2, MTHFS, SSB, CR2, MRTFB, OR10T2, TRIM37, GRIK1, KIF5B, TSC22D1, CLHC1, ARHGAP17, RFX7, SHISA2, SLC39A9, ABTB2, ASGR2, CBL, DDX25, KLHDC2, SLCO3A1, GPRC5C, NAT16, MBNL3, ITGA3, HEXIM2, PAN2, CYYR1, RBL1, ZNF415, ASPH, HCN1, GPR25, ZFTA, MTMR12, COL23A1, NUPR1, ZNF451, ARPC1A, OBSCN, ABCC1, SPATS2L, LRP2, SLC25A20, ZNF629, RYR2, XKR4, SYNPO2, DMXL2, LYRM4, C14orf119, PDK2, PRKCA, TTC27, USF3, GATA6, ALMS1, SCAMP3, SMNDC1, LRRC31, PDE11A, EFHC2, ATE1

Column: cd-21-0291_supplementary_table_1_suppst1.xlsx-BrMET024-2-SYMBOL
Caption: Click here for additional data file
Genes (740): SMC1A, ZBTB46, MBNL3, ZNF594, SPRYD3, GRIA4, ATP6V1G3, KIF5B, SLCO3A1, COXFA4L2, BRD2, TRAPPC14, HOXB5, COL4A3, DCST2, CCDC50, SYNE1, GPR183, FUS, ZNF101, CDH10, ZFTA, SLC39A9, TTN, STT3B, LMOD3, MIA3, PHACTR2, SP5, CCAR1, PDE2A, SPATA31D1, FBN1, TMEM232, PRKDC, IL20RA, RIF1, SERPINA3, CD46, SNX20, MST1R, C12orf43, PIGR, CD247, PLEC, TTC27, PTOV1, FLG, PDK2, PLCE1, ZNG1A, CFAP69, SHOX, ENPEP, DND1, EGFR, CNGB3, PPP1R10, PTGIS, LRRC23, SPTBN4, STX1A, FBXO46, NME4, ALMS1, EPS15, BRI3, MUC4, ARHGEF26, MLXIP, ATP5IF1, IPO13, OSMR, LBP, METTL27, TRAPPC8, SH3PXD2B, KLHDC3, GPRC5C, NKX2-4, FCRL3, CPNE9, GHRHR, DPYSL4, PRSS12, SCN1A, WASHC2A, SPP2, SSR2, KIR2DL1, CHD2, BAZ2B, SLC45A3, GAL3ST2, SLC39A11, ELAPOR1, IL31RA, KLHL7, CCIN, ABL1, FBRS, SGK3, GSE1, NCAN, POTEF, GOLGB1, MBD1, SGCZ, PDE4DIP, SNX32, CD300LF, HOXB13, NID2, GMPS, OR10Z1, ZFR, CAMK2G, DAP3, TMEM242, BTN3A2, PEAK1, OR4C11, ZZEF1, HIP1R, NAT16, SLC45A4, ZMYM4, NIPSNAP2, CA8, C20orf96, KRTCAP2, GRIK1, L3MBTL2, FSD1, PHYHD1, PI4KB, CDHR2, SLC2A3, GATA6, MMS19, DCAKD, PRH1, COL14A1, TCEAL6, SOX30, SLITRK5, VSTM4, CFAP46, TRUB2, SDK1, APPBP2, CAMK1D, TNR, PKD1, AHNAK, KMT2C, ANKS1B, ABCC1, DMXL2, CDC42BPB, PUDP, GIT2, LRIG1, C14orf119, TJP3, RIT1, GARIN3, KIAA0408, CFAP70, DHX29, LTN1, SLC2A9, IQSEC3, AUP1, FKBP4, NTHL1, CR2, RABGGTA, GJB5, MED16, CCNY, SSX2IP, CCNB3, ZNF438, ZNF862, PDE11A, SPAG9, MYCBPAP, BCAR3, SLC38A12, ALDH1L1, ST6GALNAC4, CLN8, UCP1, FANCD2, WDR91, PNP, USF3, PCK2, GGPS1, RASGRP3, CA12, WWP2, CTPS1, RRBP1, FKBP14, XRCC3, RIC1, SOX8, PLXNB1, SLC25A26, ATE1, WIPI1, CATSPERE, RRP1, RBL1, TRDN, SCAMP3, TRDMT1, ZNF175, CHRNB2, LSS, SETD2, SNCAIP, MBP, ASGR2, MYLK, CDYL2, IL17RC, GRIK4, PAN2, ZNF236, SYT9, ABCA10, MAGI1, ORMDL1, ARHGAP17, TAS2R38, CLHC1, CTNNBL1, DGAT1, DLG5, LARP1B, SLC36A2, ZNF845, NRBP2, RNF31, TSHZ3, CABP7, SPATS2L, NAAA, LAMA5, PRKCA, IGFN1, ZNF69, PSENEN, SENP7, SOX1, DBF4B, WDFY4, BCAR1, SKP2, PCNX3, TRO, PHF19, COX8A, SULT1A4, ATRN, LRRC31, CLEC2L, DOC2A, NLRP9, ABCB8, PRR36, SLC44A1, NDUFAF3, DRC11, SAC3D1, STRADB, TLCD3A, DPP8, BOLA1, CDH23, SAG, KMT2B, BBS4, MICALL1, FRMPD2, SEC62, DNAH11, HEXIM1, CFAP100, RFX7, AMT, TIGD5, OR8J3, SULT1A3, UQCR10, TSSK3, LGR6, ARHGAP42, TMBIM6, GRB2, MED12L, KCNE4, HSPD1, PROX1, CFAP58, PRH2, DNAJB12, CCDC78, NRP1, CIZ1, DDX25, ARID1B, SSB, TMCC2, NADK, HRH3, MRE11, SNX18, SCN4A, HIVEP2, HNRNPLL, KLF15, PRSS53, MUC20, RBMXL2, ASB15, SCFD1, PGBD5, MRFAP1, RBSN, ECT2, HMGXB4, ADGRF1, RIPK2, LRRTM1, THYN1, C1QL1, FSIP2, NBEAL2, CACNA1G, CCM2L, TRAIP, MAPKAPK2, CDKAL1, ZNF91, SCAMP4, SENP6, LRCH3, CLTCL1, RYR2, CLEC6A, UNC5A, FHAD1, KIAA2012, PNO1, NGDN, ABCB11, SKIL, SERPINA9, KDM4C, FREM3, IQSEC1, FXR1, DOCK3, LYRM4, ZNF280A, MED31, PTPRT, PTX3, CHMP1A, MAPK8IP1, AQP1, CC2D1B, RNF14, MICALL2, PLCB4, OAS2, OTOP2, PTPRG, SORT1, OLFML2B, BRINP3, RCOR1, MRTFB, HEATR1, NTRK3, EFTUD2, THSD7A, LINGO2, XPO6, BCL11A, MMP24, MZF1, INKA1, NEXN, USP37, HMCN2, BPIFB6, LRP1B, SLC25A20, WDR3, EFCAB8, TOMM20, GPR161, SOX14, SKIC2, CHD6, KIAA1328, SYNPO2, NCAPD2, GORASP1, ASF1A, SI, ANKMY1, RNF10, ZNF793, NFAT5, FAM50B, ZMYND8, OR2M2, CHD5, SLC13A2, SHISA2, MAP4K3, LPGAT1, KIF21B, CHD7, MSMP, CDC20B, RAP1GAP2, EIF2AK4, GPR25, ZNF800, CD1E, NUP93, TENM3, CHEK2, KLHL12, FBXW11, ZNF415, ZNF469, TECRL, PGR, ATP23, HERC3, ZNF678, ZKSCAN1, FABP7, PFKFB3, RNF213, MAPK6, GATA3, CLTC, FRMD4A, MARCHF4, USH2A, UBE4B, TGFBI, DENND2A, HEXIM2, TEKT4, SSNA1, ARFGEF1, EDEM3, WDR72, CD1D, GREB1, ADRB1, SLC24A2, C16orf90, KIR2DL3, ADAMTS17, CYYR1, PFKL, CHST2, CDK5RAP3, AGBL2, SCFD2, BCL2L14, KLHL11, CPXM2, PRKCB, PLOD1, PPP2R2B, HIPK2, AKAP5, PITRM1, TENM2, PPL, PPAT, OTOG, MVP, KCNAB1, KCNQ2, MCRIP2, MYO1E, PLEKHA7, RAG2, TAAR2, SGSH, SEMA4B, GPR162, ARPC1A, ATXN7L3, DCTN3, BLTP3A, ANO3, DDI1, GANAB, ARPC4-TTLL3, ADGRV1, SPOUT1, TINAGL1, SERTAD4, SMNDC1, MAP2K3, ITIH1, DAGLA, AHCTF1, WIPF1, COL27A1, SLC27A6, SLIT3, H3C2, NSUN2, MTA1, LY9, MEI4, FOXR1, ERCC6, ATAD3A, PRDM1, AMMECR1L, HCN1, TDRD5, NME2, CDC73, HRNR, EXOC4, LIG3, RBFOX1, C14orf39, PHKB, CDK10, TIGD7, FAM9A, MAX, MYBPC1, SERINC3, SMTN, P3H2, KLK1, PCIF1, IL2RA, TRA2B, EFHC2, TGM5, TIMD4, CTSF, E2F3, SLC60A2, ITGB1, TSHZ2, SIRT1, ITIH5, LIMA1, TMEM156, MAGI2, MYO1D, HAGH, CD93, PRRT3, PPP4C, GRK6, NPC1L1, CRYZL1, TMPRSS7, TTC14, ZBTB1, PDE6A, FHIP1B, PLXNA1, DYNC1H1, ATP6V1C1, GDF5, ABCG2, COL17A1, ARSG, SYNE2, COL23A1, FANCM, LRRC30, PCNT, TBX3, OR4S2, KIAA0586, TRPM2, TAF3, ECT2L, SLC10A5, ENDOV, ADGB, TIMM23, COL6A5, NUP214, HERPUD2, ZSCAN21, TOP3B, TEF, NEDD4L, SAP30, VIPR2, TAP1, HACE1, IL2RG, LAS1L, CASKIN2, CCNYL1, ACSM3, UNC79, ZNF883, NHLH1, ZNF695, NUPR1, CDC7, MROH9, PDZD8, OBSCN, KBTBD13, DHRS2, ZNF629, WNK4, WFIKKN1, LDLRAD4, CNPY4, OR5A1, TSPAN6, EPB42, CHADL, XKR4, URB1, NRXN3, CCDC18, SLC27A5, TRIM37, PHLDB2, HEATR5B, NSUN3, WNK1, TLL1, UGGT1, TOMM6, KIF21A, ZNF124, SZT2, HOXD1, TVP23C-CDRT4, IPO9, COL12A1, SLC24A1, ERAL1, LDB3, MALT1, SUSD2, DCAF1, LY86, DIDO1, GPR6, CYP3A4, MAD1L1, SLCO1B3, GEMIN5, RPL13, RMDN3, HECW2, RRP8, KCNC3, GOLGA6C, CFL2, APBB1, HS3ST1, CRB2, SLC6A15, UMODL1, WDR54, HAVCR1, TATDN1, ARAP3, MXRA7, PSMB4, SYNM, RNFT1, ITGA3, MBTD1, UNK, SRPK1, ALPI, VPS35L, MAP4K4, ZNF451, TRIO, IYD, TCHH, DGKA, IKZF3, ZP2, FBXO24, MORN5, IFT80, MTMR12, THEMIS, HMCN1, HOXB1, TPRA1, PBX2, BLTP1, SAMD4A, ZNF547, EHD1, HIC2, ADGRB1, TMEM263, DACT2, ASPH, PNKP, ITGAM, OR10T2, EGLN1, TARS3, MTHFS, PAXIP1, NIT2, ZC2HC1B, KLHDC2, USP24, ZSCAN16, SLC8A3

Column: cd-21-0291_supplementary_table_1_suppst1.xlsx-BrMET024-2-HGNC_ID
Caption: Click here for additional data file
Genes (741): WNK4, CA12, HERC3, DIDO1, LYRM4, CLTC, DDI1, TSPAN6, HNRNPLL, CAMK2G, CCDC78, NCAN, CCIN, OR5A1, ANO3, KLHDC2, SLC2A9, PNP, NDUFAF3, LDLRAD4, C14orf39, GRIA4, HOXB13, GJB5, CNPY4, NSUN2, ZNF800, FKBP14, TENM2, SMC1A, TARS3, IPO13, RBL1, SULT1A4, STRADB, TEKT4, LSS, ZNF236, TENM3, CLN8, SYNPO2, LPGAT1, MICALL2, HIC2, KIAA1328, LBP, ZNF469, TRAPPC8, CDC7, KLF15, ASPH, TDRD5, RRP8, TRO, SULT1A3, SLC13A2, MED31, ZNF91, ZC2HC1B, TRDMT1, BOLA1, GHRHR, TRUB2, SKIL, KLHDC3, ARHGAP17, HEATR5B, TVP23C-CDRT4, CDK5RAP3, CFL2, SLC25A20, BTN3A2, VPS35L, SENP6, ANKS1B, MBTD1, RAG2, MUC20, UNK, MZF1, DAP3, RMDN3, OR4S2, ZNF883, KIAA2012, CTNNBL1, OLFML2B, XRCC3, CD1E, TSHZ3, ADGRB1, SCAMP4, ZNF451, ZMYND8, MYLK, SUSD2, CFAP46, NLRP9, KCNQ2, FAM9A, WDR72, CCNY, TAS2R38, TCHH, TRAIP, ECT2, DCTN3, RIF1, NIT2, SLITRK5, TMEM242, ARHGEF26, ZMYM4, HMCN2, MTA1, SLC38A12, LAS1L, PAN2, FBN1, HMCN1, HEXIM2, ADRB1, ZBTB46, SGSH, DNAH11, IL2RA, UNC79, RASGRP3, CHRNB2, IL17RC, AKAP5, CLEC2L, SDK1, FXR1, SAMD4A, ST6GALNAC4, GATA6, MVP, L3MBTL2, WDFY4, DRC11, HOXB5, RIC1, MYBPC1, LINGO2, URB1, GDF5, SPOUT1, MAPK6, SMTN, CHADL, BRINP3, NUP214, NEXN, ARSG, ITIH5, HAGH, CRB2, SPATA31D1, THEMIS, SLC45A3, PTGIS, GPR162, HOXB1, KIF5B, HERPUD2, SLC45A4, PRKDC, NKX2-4, UQCR10, GPR183, LRRC31, SNX18, CHD2, ASB15, TINAGL1, CRYZL1, LORICRIN, RNF213, ZSCAN21, RBMXL2, SERPINA9, XPO6, ZNF629, FRMD4A, ITGAM, PCK2, BRD2, CCDC18, GRIK1, SLC24A2, DLG5, ATXN7L3, DCAF1, LY9, FHAD1, SOX8, MIA3, SP5, GRK6, CD46, BCL11A, MORN5, CTSF, DCST2, TRIO, NTHL1, CHD7, TMCC2, FBRS, KLHL11, NSUN3, AGBL2, SPP2, TRAPPC14, MED16, KIF21B, MMS19, PLXNB1, SSNA1, SSB, LMOD3, POTEF, CYYR1, PRRT3, IKZF3, SPAG9, SKP2, CFAP100, SZT2, HRNR, SNCAIP, DGAT1, TIMM23, CACNA1G, ADGRF1, CD247, ADGB, GPR161, PNO1, CDH10, SSR2, HIVEP2, PNKP, CCNYL1, IYD, GPR6, ADGRV1, LGR6, APBB1, ATP23, GOLGA6C, HOXD1, SLCO3A1, PRSS12, TRDN, TIGD5, ZNF124, NADK, PSMB4, SENP7, CDC20B, CCM2L, AQP1, DOC2A, OSMR, PTPRG, ACSM3, NCAPD2, LRCH3, PPP4C, AHCTF1, CIZ1, SCAMP3, PHYHD1, ZP2, DMXL2, P3H2, MAGI2, HSPD1, PRDM1, MYO1D, PKD1, GIT2, GMPS, FAM50B, MAP2K3, TMEM263, UMODL1, MST1R, PFKFB3, METTL27, ZNF415, COL4A3, CPNE9, ZNF594, SHOX, PROX1, IL2RG, C16orf90, PRH2, ZKSCAN1, PBX2, SEMA4B, EDEM3, TOMM20, HMGXB4, KBTBD13, C12orf43, PDE4DIP, RRP1, TRIM37, CC2D1B, MED12L, ATP6V1G3, CA8, EFTUD2, PFKL, KIAA0408, EPS15, LTN1, ZNF695, BAZ2B, RIPK2, UCP1, ITGB1, MBP, IFT80, GPRC5C, IQSEC1, SPRYD3, RRBP1, AHNAK, KLHL7, TSHZ2, LY86, PLCB4, KCNAB1, RNF10, ZNF862, ZSCAN16, RIT1, EFCAB8, COX8A, OR10Z1, MEI4, MSMP, ZNG1A, PTX3, MAP4K4, USH2A, CLTCL1, LRRC30, THYN1, ASF1A, TCEAL6, GRIK4, HEATR1, FRMPD2, RPL13, ABCG2, PRKCA, MAD1L1, HIPK2, FHIP1B, ARAP3, PEAK1, TLCD3A, SGK3, SIRT1, WFIKKN1, GGPS1, SCN4A, CDH23, ARPC4-TTLL3, TIMD4, IPO9, PLXNA1, CDHR2, PPL, SCN1A, SLC27A6, SLC60A2, CNGB3, OR2M2, MRFAP1, OTOG, CHST2, TOP3B, PPP1R10, LDB3, ATP5IF1, EFHC2, TGM5, STX1A, DHX29, CATSPERE, STT3B, PLEC, SNX32, FBXO24, FREM3, USF3, WDR54, ZNF438, LIG3, APPBP2, PHKB, CR2, MYCBPAP, WWP2, OAS2, LRIG1, TMEM232, SYNE1, DPYSL4, LAMA5, EHD1, KMT2B, SAP30, ATE1, KIR2DL3, ZZEF1, PRSS53, CLEC6A, SHISA2, NID2, HRH3, SLC36A2, SPATS2L, SYT9, CFAP70, MICALL1, LRP1B, TRPM2, TMEM156, SERTAD4, NUPR1, PRH1, COL27A1, CCNB3, SCFD1, PDE6A, PHACTR2, CHD6, CCDC50, HIP1R, ALMS1, ATAD3A, PUDP, DNAJB12, OTOP2, FABP7, PITRM1, IL31RA, MBD1, TTC27, DCAKD, MTMR12, GORASP1, AMMECR1L, BCAR1, DYNC1H1, KIF21A, BPIFB6, NRXN3, KLK1, ATP6V1C1, VSTM4, OBSCN, NHLH1, PTOV1, KCNC3, GREB1, LRRTM1, PLEKHA7, ZNF280A, OR10T2, GSE1, RYR2, GPR25, ARHGAP42, NME2, COL6A5, SERINC3, TLL1, FBXO46, RNFT1, CABP7, MAP4K3, EGLN1, ASGR2, PHF19, RBSN, GANAB, PRKCB, TAF3, FUS, PPP2R2B, ZNF845, ZBTB1, SCFD2, SYNE2, ABL1, FBXW11, ABCB11, GARIN3, ORMDL1, TRA2B, TBX3, NAT16, ZNF101, TAP1, CD300LF, CHEK2, SRPK1, SAC3D1, DHRS2, WDR91, FLG, MAX, IL20RA, NPC1L1, MAGI1, ANKMY1, UNC5A, MXRA7, TIGD7, NBEAL2, ITGA3, NRBP2, DACT2, PIGR, GEMIN5, FANCM, PCNT, CPXM2, MLXIP, PI4KB, RBFOX1, COL23A1, EIF2AK4, SERPINA3, SLIT3, HAVCR1, SMNDC1, CFAP69, BBS4, ENDOV, COL17A1, MCRIP2, COL12A1, HECW2, SLC8A3, CTPS1, MYO1E, FSD1, SH3PXD2B, CDC42BPB, NAAA, PDE11A, TJP3, TNR, RAP1GAP2, TGFBI, GRB2, DBF4B, SORT1, KIAA0586, ZNF175, PPAT, PCIF1, SKIC2, FKBP4, ELAPOR1, KDM4C, TATDN1, MALT1, USP37, EXOC4, SEC62, GOLGB1, OR4C11, NME4, C20orf96, TMBIM6, EPB42, RCOR1, ALDH1L1, ECT2L, TECRL, BLTP3A, ENPEP, MUC4, NFAT5, ZFTA, CLHC1, SLC10A5, CHMP1A, TPRA1, TSSK3, TTC14, PTPRT, E2F3, PLCE1, FCRL3, MRTFB, ALPI, ZNF793, NUP93, ZNF678, TTN, INKA1, PRR36, GAL3ST2, THSD7A, DPP8, ARPC1A, LRRC23, DENND2A, SLC6A15, HACE1, SPTBN4, DND1, CDYL2, CDKAL1, OR8J3, CD93, SETD2, CDC73, CHD5, ARID1B, FANCD2, PDE2A, SLC27A5, CDK10, ATRN, XKR4, MTHFS, PGBD5, GATA3, CASKIN2, PSENEN, KIR2DL1, TEF, AMT, DDX25, MRE11, PGR, SYNM, PDK2, ZNF69, BRI3, WDR3, SLC24A1, WASHC2A, C14orf119, ZFR, PHLDB2, H3C2, PCNX3, LARP1B, CAMK1D, KMT2C, SOX14, RNF14, MROH9, MARCHF4, CFAP58, CYP3A4, SLC44A1, MAPK8IP1, PDZD8, BCL2L14, HEXIM1, AUP1, SGCZ, WIPI1, NEDD4L, MAPKAPK2, KLHL12, ERCC6, TMPRSS7, RFX7, SLC2A3, CD1D, KCNE4, BCAR3, SAG, PLOD1, USP24, SLC39A9, RABGGTA, COXFA4L2, ADAMTS17, HCN1, ABCB8, CCAR1, WIPF1, ABCA10, ARFGEF1, ABCC1, MMP24, BLTP1, KRTCAP2, SOX1, SI, ERAL1, TAAR2, UGGT1, TOMM6, SSX2IP, MBNL3, C1QL1, ITIH1, NGDN, SOX30, LIMA1, IGFN1, HS3ST1, FOXR1, SLC39A11, ZNF547, SLC25A26, COL14A1, RNF31, SLCO1B3, FSIP2, NTRK3, DAGLA, PAXIP1, DOCK3, DGKA, NIPSNAP2, SNX20, EGFR, WNK1, NRP1, VIPR2, IQSEC3, UBE4B

Column: cd-21-0291_supplementary_table_1_suppst1.xlsx-BrMET024-3-SYMBOL
Caption: Click here for additional data file
Genes (756): SKIC2, TBX3, CTSF, RYR2, ALPI, TBX15, ATP6V1G3, SPRYD3, WFIKKN1, SSX2IP, SULT1A4, FBXO24, HOXB1, SUPT7L, MTA1, SPOUT1, TARS3, ETF1, ZNF236, GARIN3, MST1R, PLEC, SLC24A2, SAC3D1, NSUN2, FAM9A, MLXIP, TINAGL1, RNLS, TIGD5, HERC3, DGAT1, BCAR1, MICALL2, C14orf119, MBNL3, PPAT, CCNB3, TRAPPC8, OR2M2, CHADL, PHLDB2, TGFBI, SERTAD4, PRSS53, LDB3, CFAP46, OR10T2, CYP3A4, PLXNA1, CDK5RAP3, PRKCA, KDM4C, SCFD2, ABCB11, JAG1, SLC39A9, SH3PXD2B, MRE11, DPYSL4, HIP1R, HCN1, ZFR, SAMD4A, ECT2, GANAB, ZBTB46, CCDC18, UQCR10, RBL1, ZMYND8, TSPAN6, SGCZ, SHD, PHYHD1, MROH9, CABP7, NTHL1, IL17RC, KIAA0408, LRCH3, FCRL3, SLC27A5, PROX1, HERPUD2, SLC8A3, DND1, ATAD3A, ATP5IF1, IKZF3, WNK1, ENDOV, ADGRF1, CLEC6A, SUSD2, KIF5B, CIZ1, SPATA31D1, MAPK8IP1, CDC73, NEXN, BTN3A2, ALDH1L1, TAAR2, APPBP2, CA12, CACNA1G, POTEF, LAS1L, XRCC3, SNX18, UNC79, ZNF883, MARCHF4, EFCAB8, PTX3, EGLN1, RRP1, PDE2A, DCTN3, TXLNA, DCAKD, DNAJB12, COL6A5, WDR3, CHD2, PCNX3, SNX20, RTN4RL1, KCNQ2, SLC2A3, SOX8, HEATR1, MBP, ASF1A, ARPC1A, ORMDL1, SCAMP4, COL12A1, NRP1, SPTBN4, ABCA10, ATP6V1C1, DNASE1L1, RCOR1, PLOD1, FUS, ZNF845, SCN1A, XKR4, HRH3, CLN8, CDC42BPB, KBTBD13, ZNF862, PEAK1, ACSM3, GPRC5C, PLCB4, METTL27, PDZD8, SOX14, TENM2, CCDC50, PI4KB, ZNF547, ARHGAP42, MED12L, C16orf90, GJB5, CR2, KLHL11, KLHDC3, GRK6, PLCE1, FKBP14, UCP1, TSHZ3, SOX30, TRPM2, COX8A, LRIG1, RIPK2, PGBD5, FBRS, TIMM23, GRIA4, MICALL1, TCEAL6, PLXNB1, MAP4K4, CDC7, EXOC4, FBXO46, SLC45A3, DBF4B, LHX2, ZNF280A, WWP2, DOC2A, HOXD1, IFT80, BOLA1, UNC5A, DNAH11, DHRS2, MAPK6, TATDN1, MBTD1, CDYL2, FOXR1, MAP4K3, ST6GALNAC4, CHD5, PNP, COL14A1, CC2D1B, NSUN3, SERINC3, WDR54, NEDD4L, TTN, MVP, CPXM2, OR5A1, ZNF225, TPRA1, CATSPERE, SI, SEMA4B, GGPS1, MEI4, TAF3, SNX32, ZNF69, LBP, CLTCL1, SLC6A15, GHRHR, RNF213, SCN4A, LPGAT1, EIF2AK4, OR4C11, STRADB, TRIM31, ITIH1, THSD7A, DAP3, C14orf39, SLC25A26, CACNA2D1, C1QL1, PCK2, SMTN, SENP6, GDF5, ARPC4-TTLL3, HMGXB4, FBN1, CYYR1, CFAP69, OLFML2B, AHCTF1, GPR161, PAN2, LIMA1, PRR36, PTPRT, KLHL7, ASGR2, RAPGEF2, WDR72, LTN1, DOCK3, LAMA5, OR8J3, KIF21A, PHKB, HEXIM1, ZNF101, CAMK1D, SGSH, VPS35L, MYO1E, NRXN3, DMXL2, OR10Z1, NUPR1, DIDO1, THEMIS, CHD6, RNFT1, HEXIM2, NCAN, TMEM242, BLTP1, KIR2DL1, TTC14, IL2RA, BBS4, ARHGAP17, GPR183, AUP1, CCNY, PPP4C, ZFTA, NUP93, WDFY4, CDC20B, KMT2C, MCRIP2, IYD, BCL11A, KMT2B, SLCO1B3, BAZ2B, BCAR3, TSSK3, ARHGAP36, ASPH, MAP2K3, HMCN1, TXNDC11, HEATR5B, RBSN, TIGD7, SLC45A4, FANCM, COL4A3, KCNAB1, ZZEF1, MYO1D, GRB2, MED31, SLC44A1, KLHL12, TSHZ2, DAGLA, NID2, TOMM6, PAXIP1, HACE1, TCHH, GIT2, GAL3ST2, ZNF793, WASHC2A, ITGAM, VSTM4, SIRT1, ZNF594, DGKA, SYT9, RRBP1, ZSCAN16, LYRM4, RNF14, TLCD3A, ZNF415, TOP3B, RIF1, CHMP1A, DPP8, SLC22A6, MBD1, ABCC1, PITRM1, MZF1, KLF15, KRTCAP2, CD1D, ADRB1, FHAD1, LIG3, CTPS1, PKD1, SYNE2, MAPKAPK2, PFKFB3, APBB1, DHX29, IGFN1, STX1A, ITIH5, TTC27, KIAA0586, NCAPD2, MAX, MORN5, ARHGEF26, E2F3, NDUFAF3, DCST2, SLC25A20, SERPINA9, GATA6, TMBIM6, MALT1, SERPINA3, GOLGB1, MXRA7, ARSG, H3C2, MMP24, SHISA2, LGR6, CPNE9, ZNF469, WIPI1, ZP2, CDHR2, ATRN, PRH2, KCNC3, PRRT3, BCL2L14, ZSCAN21, PDE4DIP, SNCAIP, SSR2, PTOV1, SHOX, CHD7, GPR6, FRMD4A, TIMD4, MYCBPAP, ASB15, KIF21B, GORASP1, FKBP4, OAS2, COL27A1, RPL13, ZNF800, DYNC1H1, PSENEN, SSNA1, SLC24A1, XPO6, MYBPC1, PUDP, ZNF91, PTGIS, ZNF629, SAP30, ZMYM4, HOXB13, GSE1, ZNF678, ALKAL2, GEMIN5, ABL1, CFAP70, SYNE1, TAS2R38, UBE4B, RIC1, TNR, CLTC, USP24, ATE1, ABCG2, GPR162, KIAA1328, TAP1, SULT1A3, ZNG1A, NME4, EPS15, ADGRB1, KIR2DL3, TVP23C-CDRT4, CA8, UNK, CFAP58, ERAL1, LRRC30, MTHFS, RIT1, COXFA4L2, GRIK4, SYNPO2, NIT2, KLK1, ABCB8, DLG5, AQP1, SEC62, IPO9, SLC13A2, VIPR2, OR4S2, ZNF695, TJP3, TMPRSS7, DDX25, MAGI1, COL23A1, GRIK1, LINGO2, SZT2, MSMP, CCIN, TRAPPC14, TDRD5, NKX2-4, RABGGTA, LRRC31, CD1E, ADGRV1, TMEM156, CDH10, LY86, WDR17, CASKIN2, PRKCB, MUC20, NTRK3, TOMM20, CRB2, URB1, HS3ST1, TMCC2, ECT2L, ADAMTS17, RAG2, OTOP2, FLG, HIVEP2, NAT16, KIAA2012, PNKP, FAM50B, MAGI2, PLEKHA7, CCM2L, ARAP3, IL2RG, PRSS12, LY9, ELAPOR1, RRP8, FABP7, PPP1R10, TRAIP, CCAR1, ANKMY1, SLIT3, SCAMP3, GMPS, DACT2, IL20RA, SDK1, PHACTR2, AKAP5, SPATS2L, CD93, RBFOX1, IQSEC1, EPB42, TLL1, HIC2, CDH23, TMEM263, TMEM232, KLHDC2, L3MBTL2, BLTP3A, NIPSNAP2, SLC60A2, PCNT, AHNAK, DDI1, LRRTM1, RNF10, TGM5, CDKAL1, PFKL, CAMK2G, HNRNPLL, RNF31, CFL2, SORT1, OBSCN, USH2A, PRKDC, BRINP3, EFHC2, GPR25, RMDN3, PBX2, DCAF1, UMODL1, SSB, NME2, FANCD2, ZNF451, LARP1B, CNPY4, USP37, NBEAL2, ZBTB1, PDE11A, SLCO3A1, FSD1, HECW2, OSMR, SLC10A5, SLC38A12, THYN1, ADGB, LRRC23, OTOG, DRC11, CDK10, GREB1, WDR91, TEKT4, FBXW11, RFX7, GOLGA6C, NHLH1, ZC2HC1B, INKA1, CHEK2, NADK, LRP1B, SMC1A, PHF19, FXR1, ITGB1, FHIP1B, SYNM, CD46, ENPEP, SRPK1, ATP23, ATXN7L3, AGBL2, FREM3, TECRL, PRDM1, FRMPD2, TEF, NGDN, EFTUD2, WIPF1, NAAA, IQSEC3, HMCN2, SLC27A6, KIAA1549L, TRUB2, WNK4, PCIF1, ARFGEF1, TRIM37, CCDC78, SLC39A11, TRDMT1, DACT1, RASGRP3, C12orf43, HIPK2, MFSD6, ANO3, AMMECR1L, CTNNBL1, SOX1, PPL, ERCC6, ALMS1, ZNF438, MAD1L1, BRD2, HAGH, AMT, HRNR, TENM3, LDLRAD4, CFAP100, NLRP9, PGR, GATA3, SMNDC1, BRI3, CHST2, MRFAP1, CHRNB2, SAG, SKIL, SLC36A2, C20orf96, IPO13, HOXB5, NUP214, COL17A1, LMOD3, ITGA3, FSIP2, CNGB3, SETD2, HSPD1, MUC4, SCFD1, PSMB4, SPP2, NRBP2, P3H2, SENP7, PPP2R2B, TRA2B, SP5, TRIO, LSS, CD300LF, TRO, MYLK, SKP2, USF3, ZKSCAN1, EDEM3, MIA3, SLC2A9, PNO1, ZNF175, PDE6A, PDK2, NFAT5, SGK3, CLHC1, CCNYL1, RBMXL2, MMS19, SPAG9, SLITRK5, CRYZL1, TRDN, NPC1L1, KCNE4, YAF2, MRTFB, PIGR, UGGT1, CD247, EGFR, MTMR12, BPIFB6, IL31RA, ARID1B, EHD1, MED16, ZNF124, CLEC2L

Column: cd-21-0291_supplementary_table_1_suppst1.xlsx-BrMET024-3-HGNC_ID
Caption: Click here for additional data file
Genes (757): COX8A, BLTP3A, HMGXB4, ATRN, MTHFS, COL6A5, SUSD2, MUC4, FBXO24, HMCN2, CDYL2, PDE11A, HMCN1, CHD5, PFKFB3, TEKT4, PLCE1, MAP4K3, TCHH, MST1R, ZMYM4, OR10T2, ALDH1L1, FBXO46, KCNQ2, PHF19, ZBTB1, CCM2L, SYNE1, BTN3A2, AUP1, ADRB1, OR5A1, OR4C11, LTN1, GGPS1, NRXN3, PRSS12, ATP23, CAMK2G, KLF15, KIAA0586, TBX3, DNAJB12, CFL2, RIC1, TRIO, KMT2B, SPRYD3, RASGRP3, SLITRK5, ZSCAN16, SKIC2, SDK1, FBRS, COXFA4L2, NUPR1, SCN4A, RABGGTA, ZMYND8, CFAP46, OLFML2B, MYO1E, MXRA7, USH2A, KCNE4, SLC22A6, WASHC2A, L3MBTL2, ADAMTS17, LMOD3, SHD, MUC20, CDH10, NBEAL2, INKA1, GPR183, ABL1, RBFOX1, OR10Z1, CHD6, PKD1, ARHGAP42, PRR36, MAGI1, TMBIM6, FANCM, FAM50B, KIAA2012, ITGAM, IL2RA, TENM2, UMODL1, SLC36A2, MBD1, PPAT, SNX32, MYO1D, ZNF469, TDRD5, CRB2, ZNF415, LRCH3, TJP3, CDKAL1, SH3PXD2B, GREB1, ZNF678, MICALL2, MRFAP1, SAMD4A, MROH9, RNF14, PITRM1, TRAPPC14, EFCAB8, XKR4, ARHGAP36, HRNR, MAPK8IP1, TTC14, LRRC31, DAGLA, CA8, HEXIM1, SLC13A2, COL4A3, WWP2, GMPS, SETD2, AGBL2, DRC11, ZNF547, ZNF69, CD1E, SLC45A3, DDX25, MAPKAPK2, TXNDC11, ZNF91, THYN1, PGR, ANKMY1, LIG3, SGCZ, TIGD7, SENP6, SLC8A3, ZNF862, KIR2DL1, SHISA2, USF3, COL23A1, TRDN, LRIG1, PRSS53, OTOP2, DYNC1H1, GATA3, PDE2A, CACNA1G, SULT1A3, FAM9A, APPBP2, KCNC3, BRINP3, SPATS2L, FLG, PRKDC, CD46, OBSCN, ALKAL2, ELAPOR1, ATP6V1C1, PDE4DIP, KLHDC3, CHMP1A, SLCO1B3, HOXB5, DNASE1L1, TMEM232, HCN1, CR2, DCTN3, NIT2, PCK2, NME2, TMCC2, GJB5, PHYHD1, PNO1, NCAN, HSPD1, EHD1, SLC60A2, MAPK6, CDHR2, CD300LF, ECT2, ADGRB1, NRBP2, KRTCAP2, EXOC4, NID2, NRP1, ZNF845, ERCC6, BLTP1, CLTCL1, PRDM1, SERPINA3, WIPF1, ENPEP, GDF5, ZNF629, COL27A1, GRIK1, GHRHR, OR2M2, TGM5, IQSEC3, CD1D, PLXNB1, DHRS2, SOX8, SAC3D1, YAF2, MYCBPAP, MYLK, LRRC23, SLIT3, GATA6, SGK3, COL14A1, KDM4C, UNC79, PTPRT, CNGB3, KIF21B, SLC10A5, PLEC, BCAR1, TIMD4, SYNE2, ARID1B, PLXNA1, TRAIP, SLC38A12, RBL1, CTNNBL1, ARFGEF1, RRP1, LY86, CLN8, MED31, DGAT1, CHD2, FRMD4A, VIPR2, CHST2, ACSM3, MMP24, GSE1, PPP2R2B, CNPY4, BRI3, PTOV1, TRAPPC8, LDB3, HRH3, APBB1, PDK2, BCAR3, PDE6A, CCIN, STX1A, MRTFB, WNK4, ETF1, CFAP69, OAS2, ATAD3A, RFX7, TAAR2, EDEM3, ITGA3, SNX20, DOC2A, EFHC2, MAD1L1, RIPK2, ARPC4-TTLL3, DDI1, CYYR1, SCFD2, GPR6, HEXIM2, SYNPO2, URB1, AQP1, PEAK1, MALT1, CDK5RAP3, MTMR12, RYR2, PLEKHA7, SPOUT1, RNF213, TXLNA, E2F3, CLTC, C20orf96, TRO, PIGR, GIT2, GPRC5C, IKZF3, TARS3, CDK10, LGR6, PTGIS, MAP4K4, HIC2, GOLGA6C, GAL3ST2, SLC45A4, KLHL12, RTN4RL1, SCAMP4, FHAD1, FKBP4, RBMXL2, KBTBD13, XPO6, RAG2, ERAL1, C14orf119, DPYSL4, GOLGB1, SAG, TAS2R38, SEC62, FSD1, IQSEC1, KLK1, NEDD4L, RRP8, LHX2, PNKP, KIAA1549L, NSUN3, CACNA2D1, MTA1, SZT2, IL31RA, HIP1R, ABCA10, CCNY, CDC42BPB, GPR162, IGFN1, SLC6A15, ATP6V1G3, SI, TTN, SERTAD4, FCRL3, NLRP9, ATP5IF1, MMS19, CASKIN2, SOX1, MCRIP2, RNLS, UCP1, ZP2, NSUN2, PBX2, EGFR, KIF21A, IYD, TMEM263, SGSH, AHNAK, ZNF800, EGLN1, LIMA1, DNAH11, GORASP1, UNC5A, PCIF1, SSR2, KLHL11, FRMPD2, OR4S2, WDR17, CCAR1, TSPAN6, CPNE9, AMT, PGBD5, NPC1L1, FANCD2, SLC25A20, C12orf43, CLHC1, NDUFAF3, CA12, SEMA4B, SSNA1, TGFBI, SERINC3, WIPI1, ZNF101, KLHDC2, ZNF225, GEMIN5, TOP3B, CLEC2L, CRYZL1, DMXL2, NTHL1, PCNX3, ABCC1, TSSK3, MAP2K3, HERPUD2, SKP2, TOMM20, PAN2, LRRC30, UBE4B, MBP, SIRT1, TSHZ2, POTEF, CFAP70, EIF2AK4, SMC1A, MAGI2, ITGB1, LORICRIN, UGGT1, ZNG1A, ADGRV1, UNK, MAX, MORN5, NEXN, ST6GALNAC4, NUP93, HACE1, KCNAB1, PSENEN, SPATA31D1, ADGB, PCNT, TIGD5, NHLH1, COL17A1, DACT1, PHLDB2, SMTN, ENDOV, RBSN, SLC39A11, CABP7, ATE1, FBXW11, TTC27, SULT1A4, THEMIS, HOXB13, ZC2HC1B, LSS, PUDP, TLCD3A, LRRTM1, TBX15, RIT1, WDR54, CHADL, SOX14, LAMA5, ABCG2, MRE11, FXR1, SLC25A26, MED16, ARHGAP17, SCN1A, TVP23C-CDRT4, MED12L, H3C2, C14orf39, SNX18, SMNDC1, LRP1B, FABP7, PLCB4, ASGR2, NAT16, BAZ2B, ZNF236, WDR91, SSX2IP, RMDN3, GARIN3, DND1, WDR72, IL2RG, PRKCB, ARPC1A, ANO3, SORT1, HECW2, TATDN1, FHIP1B, SLC27A5, TPRA1, DCAF1, SLC2A3, HEATR1, CD93, ZZEF1, RNF31, CHEK2, ZNF451, STRADB, IPO9, PSMB4, DIDO1, ZNF438, CDH23, SKIL, KLHL7, RNFT1, ABCB11, NAAA, ZBTB46, PTX3, TRIM31, ZNF695, JAG1, BBS4, RIF1, DPP8, CIZ1, IL17RC, NIPSNAP2, FREM3, PNP, MLXIP, EPS15, THSD7A, SERPINA9, PPL, LY9, CDC20B, CCDC18, NKX2-4, ASPH, BRD2, CPXM2, TECRL, COL12A1, C16orf90, DAP3, HNRNPLL, BOLA1, DHX29, SSB, CTSF, PAXIP1, CFAP58, TRDMT1, SENP7, TENM3, ASF1A, LYRM4, KIAA0408, LPGAT1, GRIK4, SPAG9, ZNF793, SP5, KIF5B, SLC24A1, WDFY4, WFIKKN1, TAF3, KMT2C, MICALL1, LDLRAD4, ZNF175, MIA3, METTL27, SYNM, TRUB2, TNR, ITIH5, PI4KB, NGDN, SOX30, VSTM4, HAGH, TCEAL6, CCNYL1, DOCK3, LBP, SLC27A6, MVP, AKAP5, TMEM156, HIPK2, USP37, AMMECR1L, GRB2, FSIP2, NTRK3, CDC73, SNCAIP, HEATR5B, TSHZ3, FKBP14, HOXD1, SLC2A9, NFAT5, ASB15, DCAKD, NME4, P3H2, FUS, IL20RA, NADK, OSMR, PFKL, EFTUD2, C1QL1, CYP3A4, VPS35L, CAMK1D, PHKB, MSMP, MEI4, KIAA1328, PRKCA, FOXR1, BPIFB6, CFAP100, TAP1, PHACTR2, TOMM6, XRCC3, EPB42, GRK6, ATXN7L3, TMEM242, DLG5, PROX1, BCL2L14, ARHGEF26, MARCHF4, SCAMP3, ITIH1, TMPRSS7, ZFTA, ABCB8, NUP214, CATSPERE, TRPM2, WDR3, FBN1, TRIM37, AHCTF1, PPP4C, CHRNB2, ZNF124, TRA2B, CC2D1B, MZF1, LARP1B, CTPS1, SRPK1, ARSG, CD247, GANAB, DBF4B, DACT2, PRRT3, ALPI, ZSCAN21, CDC7, PDZD8, TIMM23, ZNF280A, MYBPC1, TEF, SLC24A2, PPP1R10, HOXB1, RAPGEF2, ADGRF1, ARAP3, MBNL3, SAP30, GPR25, OR8J3, GRIA4, ZFR, LINGO2, BCL11A, DCST2, SCFD1, CCNB3, OTOG, SYT9, RCOR1, RPL13, LAS1L, UQCR10, ZKSCAN1, ZNF883, WNK1, PRH2, ZNF594, ORMDL1, GPR161, DGKA, SLC39A9, CHD7, CCDC78, SLC44A1, NCAPD2, USP24, CLEC6A, RNF10, TLL1, HERC3, MFSD6, IFT80, SUPT7L, PLOD1, SPTBN4, KIR2DL3, HS3ST1, MBTD1, RRBP1, SLCO3A1, CCDC50, TINAGL1, SPP2, IPO13, ALMS1, SHOX, HIVEP2, ECT2L
